Source: Rummagene, which extracts columns of genes from supplementary tables. Genes are given as human symbols even where the study used another organism, and not in the table's order.

Genes (2124): VHL, RIMKLA, SIKE1, MADD, RBM22, YWHAE, DSCAML1, CALM1, RPAP3, NSF, CSNK1A1L, TRMT6, CDC5L, ARMCX3, TASOR2, MEPCE, RTL10, MRPL19, IDH3G, CDKL5, ZMYM3, MYH7B, C4B, STK24, RPN1, UROS, ATP2B2, KLHL7, SERF2, HSPA9, ZNF609, RANBP10, MAP2K7, PLEKHM2, TRIM39-RPP21, CCN2, USP32, LARS2, PSD, GAD2, UBA2, DIDO1, APTX, FOXP2, KIAA1549L, DDX17, C6orf89, PSMB10, SPAG8, TOP2A, MYO5A, DYNC1H1, LUC7L2, COQ9, NPR3, BACH2, EIF4G1, RGL2, GYS1, BRD8, BRCC3, ZBTB20, TXNRD1, RYR2, ITSN2, TRIB1, SPRTN, MTMR12, HNRNPAB, SUPT6H, TGFBR1, ENO2, TNRC6A, SCYL2, SPECC1, ZNF446, ZNF449, RAF1, LTBP3, LSR, ANKRD13C, EIF3F, POU2F2, BRWD3, HACE1, TRAPPC11, SPIN3, DDX23, RABGAP1, NEDD9, KLHL5, BZW2, NRDC, AKAP11, STAT3, OTUD1, ATXN7, CCT4, KMT2A, ANKRD40, CREBRF, RASA2, PRMT3, CCDC47, DNMBP, VPS35, OSBPL8, ADAMTS9, LANCL1, MOB4, INA, HLA-DRA, YTHDC2, CEP170B, MYCBP, NFKBIL1, NEK6, TRNT1, MRPL58, SRRM4, ARID1A, IGSF9B, KAT2A, GBF1, PUF60, MAP3K2, PRAG1, CXCL14, BZW1, CPLANE1, GNPAT, ZNF207, RAP1A, ADK, NUP153, HIRA, INTS1, MDM2, TCP11L1, GNA13, INO80, SYNJ1, SORL1, CCDC158, SMARCA5, LACTB, ARID2, LATS1, CKAP2, NR4A2, UBE2D3, NUP188, MATCAP1, DCP1A, IL15RA, SORCS2, ZNF664, ZBTB24, AFTPH, USP9X, ARNT2, MTUS1, LUC7L3, MACO1, HSF2, NSD3, SLC39A9, MAP3K14, EP300, RBM14, MCM8, CLINT1, ZFAND5, CDC123, AGAP1, NGEF, FCHO2, ATM, NR2E1, PPM1L, CCDC149, STK3, EPB41L2, APPL1, NOTCH1, AACS, GARNL3, TIGD3, MYO1E, ING3, DTNA, MLF2, TOPBP1, GMPS, SH3PXD2A, LTN1, GIT2, SMAD2, TSPOAP1, ZBTB7A, PNPT1, CCDC117, CACUL1, TMOD1, LRRC37B, C17orf58, AQP1, LIPT1, SAMD4A, TMEM167B, KDM3A, ZBTB37, MIA3, MAGED1, MAP4K4, FZD4, NF1, MEF2C, SP4, DYNC1LI2, OR51F1, PSME3, SLMAP, SLC1A4, PTPN13, PDE7A, CEP152, GAPDH, SYN2, ZNF608, GABRA4, SLC71A2, SUPT20H, NAB1, USP9Y, SRRM2, ATP6V0D1, TRPC5, FRYL, GLT8D1, DTX2, RBAK, LSM14A, HIVEP2, KIF1A, LMO2, PRKAR1A, CEND1, TOX3, ORC6, TASOR, CDK13, RARS1, NUP210, ZNF850, MOB3B, FAS, TCF20, CCDC50, FOCAD, ASIC2, TRMT11, CSRNP2, ATP6V1C1, GABBR2, NHLRC2, ELMO1, ARIH2, ZNF431, NSMCE3, PCMTD1, USP22, STX6, CABLES1, GM2A, SET, GLCCI1, LRATD1, ADCY2, SPAG9, KLHL36, UBA6, CFAP97, CHRM2, AKAP1, MAGI2, A2M, SGIP1, QSOX1, CTNND1, SNAP91, TERF1, ANXA5, CRYBG3, AHCYL1, MAP1A, COG2, LRRC59, UBTD1, SWAP70, MRPL45, RNF130, CNOT1, KNOP1, LRPPRC, UNC13C, C1orf216, MRPS28, KIF11, ARFIP2, TMOD3, SNX13, MDH2, COPS2, PPP5C, ARID3A, ECT2, RFX7, SLC7A2, SLC30A4, POLR3C, RAPGEF1, GATAD2B, ELAPOR2, LRP2, PITRM1, ZER1, DOCK10, FSD1L, PURA, RIMBP2, LARP4, C11orf24, USP31, MBD1, DNAJC16, ENTPD6, PPP6R3, ERAP2, PPP1R9B, BCORL1, LYST, DISC1, NEGR1, GFRA2, HADHB, GPBP1, WDR82, FN1, AIMP1, ZNF222, PXDC1, FBXW5, SERBP1, POU6F2, DCP2, TUFT1, MEX3B, SPG11, CFAP57, RFC2, ERCC1, FBXL5, CNTNAP5, DNAJC13, SYT9, SF3B3, PARP14, CSK, MAN2A1, SEC61A2, KDM7A, UQCRC2, AAK1, CHRAC1, ADGRL1, BMPR2, NRAS, IQGAP2, ZNF275, SIRT1, BRWD1, POU2AF1, TRPM7, SSR1, IGFBP4, SIK2, SOS1, DNAAF9, MEF2A, GLG1, H2BC12, SMG7, LGALS1, MVP, MYLK, ZNF567, ZNF195, ABI2, PCDH9, NEUROD6, BIRC2, GARS1, SATB2, SUPT7L, DDX5, GART, TRIM8, NEFM, CYP51A1, ZNF117, PPP1CC, PER2, PKN1, PAIP2, DENND1A, LIMD2, SLC19A2, TOP2B, HERC3, NOP58, RAB4B, C8orf88, SEL1L, TPR, ARHGEF4, DHX40, SRSF1, MGRN1, DCLK2, U2SURP, SEPTIN6, UGGT2, G3BP2, MPDZ, TRIM33, N4BP2, CENPT, EPB41L3, ZC3H12C, USP33, DCTN3, LSAMP, ADAM22, PPP1R16B, SRSF12, UTP20, ERBIN, NAA50, TMEM64, DCAF12, LRP1, EFCAB7, PHF2, SV2B, NEB, ACBD3, ZMIZ1, ZFC3H1, MMP2, LIMK1, SBNO2, COPA, GORASP2, LAMP2, MBNL2, PATJ, ZNF562, CASC3, CAPN5, EML5, XPC, RAP1GDS1, DNM1, PCNX2, SCRIB, RGS14, TFDP2, SUOX, SLC9A1, TTLL12, PECAM1, CAMSAP2, DENND5B, TTN, FADS1, TIAL1, NACC2, STAM, PPP2R2B, GABRB2, CREB5, CENPB, CHD8, TSPYL5, GOT1, ABLIM1, CCNB1, NOC2L, SRSF2, AHNAK2, TP53INP1, FMC1-LUC7L2, LGR4, EDC4, PPIP5K1, GANAB, SENP5, MAGED2, PHF20, PKD2, ZNF234, STAMBP, NUAK1, STXBP5, PRPF19, PPP6R1, EYA4, FRY, TP53INP2, SLCO3A1, FBXO40, UPF2, PEX11B, NDUFA12, ZDHHC14, CFL2, UBE2QL1, ANKHD1, ZNF587B, MYD88, PTPN3, SLC35B3, RBP1, KANK1, STC1, ATG14, COPS7B, LMTK2, PHYHIPL, CD4, TSHZ1, AHI1, FAM222B, FASTKD5, RGS1, CAMK2B, ATP8A2, JMJD1C, PIK3R4, RGS7BP, SLC25A25, PHF14, PSMD2, RBM23, ZC3H18, GABRA2, GPATCH8, ACIN1, TXNDC5, DDI2, GOT2, BAIAP2L1, AKAP5, MAP6, ZMYM6, SRPK2, PPP2CB, CDH24, ABCF2, FRAT2, RAB11FIP2, HLF, CANX, CCND2, CHST15, RAPGEF2, PSIP1, SYNCRIP, CPEB2, UBE2G1, PDCD10, OSBPL11, CARS1, FAT3, IGIP, ZSWIM6, GALNT7, DCAF6, APP, DOCK9, SDHA, PLXNB3, NOTCH4, PPP1CB, PRRC2B, SCAF4, SIAH1, OSBP, RBM39, TANK, ACACA, ERCC6L, UBE3B, NCAPD3, VAPA, TBK1, KPNA1, HUWE1, DCBLD2, KIAA1586, SF3A1, KIF21A, IMP4, BRD2, MIA2, TOX4, ALDH6A1, GLYR1, CCPG1, GTF2A2, ZYG11B, LTBP1, TNKS, EFEMP1, WDFY1, FBXW7, CSTF2T, CEP350, PAPOLA, CALM3, MIMS1, ITM2B, TRIO, YIPF5, CENATAC, MRPS33, INSIG1, ARID1B, HIVEP3, MICAL3, KDM6A, PLEKHH1, EEFSEC, RALGAPA1, PTK2B, NUCLEOLIN, EIF5, COX11, TRPC4AP, FLRT3, RC3H2, ZBTB43, CKAP5, SPHKAP, MYO1B, DSP, TET2, LARP7, TTYH3, CARHSP1, NOMO2, C22orf39, KDM2A, SAMTOR, ARHGEF7, TOMM70, CDH8, STRIP2, PAFAH1B1, SNX18, HSPA4L, GPBP1L1, COMMD1, LRP1B, PLCB1, CASK, SCPEP1, KPNA4, DDX3X, EIF1, FXYD6, VPS33A, VTI1B, SPCS1, HNRNPUL1, CLASP2, SMG9, SATB1, NCKAP1, RPS27, SH3BP2, ONECUT3, IFT172, NLGN3, MYSM1, TMED7, VPS25, CSNK1D, SNCA, BTBD7, AGK, CALD1, TGFBR2, HCFC1, ZBTB16, USP15, CC2D1A, CAB39, DDX3Y, CUL2, BTBD8, USP11, MAP3K11, RPS6KB1, KLHL24, PSMB9, HTT, VASH1, RORA, ISCU, PAK4, TRIM23, ARGLU1, ERBB4, IGF2BP2, USP54, BCAP29, GDAP2, NECAP1, DDX19B, PEX5L, NFASC, H2AC12, DENND4C, TMPRSS2, CSNK1A1, PRKCE, UBR4, PLOD3, ZNF589, DNAL1, IBTK, R3HDM1, EPC1, VIRMA, CYRIB, HERC2, PIWIL1, ARFGEF3, MALSU1, BCAS3, PTCH1, NENF, PSD4, FLNB, SSR4, ADAMTS1, GNG4, TMED5, EEA1, FNDC3B, MSMO1, ARL9, BECN1, SAR1B, C5orf22, FGF13, CHD4, MAP4, PCF11, YTHDF3, DLG2, RFTN2, FIG4, H6PD, MTNAP1, DIS3, FBXO7, NFIA, HERPUD1, SHANK2, TZMP1, FKBP2, TBC1D24, CSDE1, MAF, BCOR, ATL3, NAP1L5, ZNF415, DDX6, DNAJC8, MON2, CLTC, UBFD1, PMPCB, VPS13D, MCL1, SLC7A5, HDAC2, MOBP, XPO7, PRPF40B, MOB3A, TJP1, MRFAP1, SUN2, ZNF641, AMZ2, AMD1, AKTIP, NPC1, MYO6, SCN2A, SFSWAP, FKTN, ILF3, GSPT1, FAM91A1, MICU3, EPB41L1, RAB3GAP1, CWF19L1, DCTN5, CCDC91, BMI1, SMARCC1, RMND5A, LRCH4, HSP90AB1, PSMD7, SLC24A2, NAA35, CNTNAP1, CCND1, APLP1, PGD, FAM20B, STX17, LRCH1, CD82, EPB41, DGKG, CNOT3, SPCS3, DNAJC21, SOX2, EIF4G3, USO1, GRIN2A, DTL, TFG, COMMD3-BMI1, TRIM38, MTURN, LRRC15, ENTPD7, SLC25A36, MYBL2, OTOG, HIF1A, SLC35A3, GFAP, HIPK3, INPP4B, TCP1, ACVR2B, GNB1, TXNDC12, GPR107, XRN1, ZNF100, MYRF, RPAP2, FHL2, TRIM67, MED1, SP3, KCTD10, CACNG2, CSE1L, TMEM59L, TLK1, PPP3CC, LIMA1, RPL5, YKT6, KAT8, PCNP, GATA6, H2AC11, UIMC1, LMNB2, LRRC40, TCERG1, ARL8B, PBX3, RORB, SECISBP2L, SMARCD1, SMG1, LRRC39, NISCH, TMEM132C, ANKHD1-EIF4EBP3, HADHA, SMAD5, NDRG3, TRIM36, KCNC2, CPS1, GRB2, PSME3IP1, CMIP, EMC1, WDR26, ITGB5, CHIC1, MSANTD2, BAG5, RAP2A, TTC17, GHITM, MYO1D, DPP10, OTUD5, LRRTM4, CA2, TBL1X, UBN2, ETS1, TTC27, CCAR2, FSTL5, UTRN, ETV5, ATP1B2, DCAF16, CKM, RPS6KA5, NDE1, KRIT1, LTV1, GNAZ, ZCCHC3, MGAT4A, TMEM128, ICE2, PLD1, PSPC1, ADA, RIC1, FOXL2NB, RBM17, SALL2, SPOUT1, RAB6B, NASP, ATP6V1E2, GRHPR, PLCL1, ZNF365, TNIK, MACF1, GIGYF2, REC8, FNIP1, SAE1, IQCJ-SCHIP1, ZNF143, MAGED4B, DDAH1, ADGRG1, STAT5A, MED20, CABLES2, GAS7, PAK5, RAB30, MTMR6, VCPIP1, TVP23C, FKBP8, MEIS1, CORO2A, CELF2, FTO, HPS6, FNBP1L, BCO2, PUM2, R3HDM2, CUX1, MRTFB, CTNNB1, AGAP2, KAT14, BRCA1, ATG12, LOXL3, UBE2Q1, PURB, HSPA2, HNRNPA3, GBA1, MAPK10, TNRC6B, KRT222, CLIP4, CLSPN, ZNF507, SRPK1, ELAPOR1, PCDH17, HBP1, PI4KB, PRPF38B, PRKACA, AFF4, RIMS2, NLGN1, ZNF462, ERP44, RIMS1, EPHA4, EGLN1, SPOCK2, MLH3, DCAF11, DENND5A, EPHA6, NONO, IGF1R, NDUFB8, ATL1, KCNMB4, RAB3GAP2, PRMT9, HOXD9, JAK1, NFAT5, YIF1B, DNER, PPFIA2, SDCBP, CADM2, LANCL2, FZD6, SMAD4, ZEB2, GNE, PTP4A2, TXNDC11, ZRANB2, PPP1R12B, EMC10, H1-0, BTN3A1, SLC3A2, BMPR1B, SNX2, EEF1A1, MMD, FAXC, NPRL3, ANO10, NRP1, SPTB, DUSP11, MTMR11, ASB7, KLF6, MNAT1, SPTAN1, FKBP14, SMIM19, KCNV1, AKIRIN1, BRD4, ITGB2, KAT6B, DSCAM, VPS45, DNAJB12, SLC15A3, CNNM2, SMARCA2, FEM1C, EPM2AIP1, GAA, RPL17-C18orf32, ABCC9, ZBTB6, GSAP, ZNF30, PGPEP1L, GRM5, ZNF83, NRIP1, SOX12, PHF6, RESF1, CTNNA3, DPY19L1, DOCK7, BBX, ZMIZ2, AQP4, WRNIP1, HMBOX1, SFMBT2, ZNF568, MAP7D2, GPATCH2L, PIK3R5, PRR14L, DYNLL1, EFR3A, PAX1, POGK, DCTN2, ADM, DUS4L-BCAP29, LYPLA1, MRAS, PNN, VPS11, AFDN, GNG3, GRID1, SPTBN1, ANK2, S100A10, HSPH1, GPD2, TMEM97, OR2K2, IRS2, KIF26B, SLC35A4, SEMA3F, EDNRB, WBP2, DHX9, ITIH5, IRF2BP2, ATP10D, RSBN1, MTPN, ARHGAP5, B4GALT2, HECTD1, NSD1, RAD51AP1, MYH10, MRPS9, LARP4B, ALB, ALG5, NCOA6, CKAP2L, ROCK1, CHD3, CTC1, FAM171A2, HIPK1, NELFE, PRKDC, ENDOG, RHOH, BTG2, C21orf91, TAPT1, BLTP1, TXNIP, LMBR1L, SRRM1, SUDS3, FZR1, E2F3, SMC2, RNF10, FABP7, RIPOR2, BPNT2, PHLDB2, GIGYF1, LIN28B, KCNQ5, HGF, THOP1, CACNA1H, GFM2, GTF2E2, INPP5B, PLA1A, KCNB2, KIF20B, MED28, SUPT5H, LRIG1, ZBED5, C21orf58, PRPF8, DICER1, ALKBH5, MAN2A2, FAM169A, COLEC12, GTF3C3, ABHD16A, MAGEE1, GGT7, HNRNPU, SMC5, TRPM4, NUDT11, NELFCD, RASAL2, NELL2, ZNF264, FAR1, RAP2C, OGDHL, WNK1, LARS1, CAPRIN1, SEPTIN3, CCNL1, LEMD3, ZBED6, CKLF-CMTM1, SERTAD2, NCOA2, NOLC1, TTC7B, PUS10, TCF12, GABRA3, ZNF512, GABRG2, JARID2, ZBTB39, ACO1, ARID4A, SEC61A1, GRK4, RYBP, MCF2L, TNKS2, WDHD1, SLITRK1, LLPH, ZNF827, NR1D2, TPD52, POU2F1, TSLIG3A, CUL1, ASIC4, GPR155, DCAF13, MARK2, STRN3, KIF3B, BIRC6, KIAA0319, HYOU1, ELL, PAFAH1B2, PKN2, HNRNPA2B1, APBA1, CLPX, EPC2, RECK, SEC14L2, KCNC1, LAMC1, ARHGEF11, ZNF107, SLC2A13, MAGT1, RAB7A, RHOA, TMEM177, TBC1D14, FLRT1, RIF1, RAP1B, TBC1D4, TUBGCP2, DHX35, GALNT17, LMAN1, SNRNP200, CAMK2D, ADGRE5, SRFBP1, NIF3L1, RBM41, GRIA2, MARCHF4, GRIN2B, GSTO2, CBR1, FHOD3, GCC2, ACSL4, COL6A3, ATAD2B, VGF, KMT2E, KIRREL2, DENND4A, KLF7, CDK1, HDGF, DOLPP1, PGM2L1, NCOR1, BTBD3, MLLT10, DBT, AP2B1, HEATR1, CANT1, ZZZ3, SRP54, IQGAP1, PLEKHA2, POPDC1, PSMB3, SOCS6, FKBP5, CELF3, TPI1, DSTYK, SLC22A17, NLGN2, STX16, PNISR, ARIH1, NIPBL, RPA1, BIN1, DNM3, IMMT, USF3, NCOA5, BSN, THBS2, WEE1, STIP1, RNF145, FOXN2, HSPB3, TBC1D5, TMEM131, TRIP11, TOP1, CENPM, SDC3, BUB3, ACAA2, C5orf34, TNFAIP3, ACOX1, DGKB, SLC49A4, TMTC3, KIF5C, CAVIN2, NCBP3, EBAG9, ARHGAP32, HELQ, FMN1, TATDN2, DKK3, CBX8, IPO9, CADPS2, ASAP1, NAT10, G3BP1, MYCBP2, SLTM, SEC31A, LYRM2, ZFP69, PET117, NSL1, JAKMIP2, KMT2D, TRAM2, LXN, RPS29, PIAS1, NPEPPS, ACSL5, AKAP6, ABL2, OLFML2B, DUSP2, HSPE1-MOB4, KLHL15, TAF9B, ATP11B, GSK3B, ENOPH1, ATP1A1, MYO18A, DVL3, CSNK1G3, PPP1R21, DYNC1LI1, IPO7, NET1, GPR32, ZNRF2, CEP290, METTL8, HIC1, FLT1, SEC63, MAEA, DLC1, ZNF557, CLTB, RDX, CBX1, SLX4, TAF1L, REV3L, PLS3, WAPL, ADAM10, TSPAN13, AP2A2, PSKH1, AHNAK, ATP6V0E1, RLF, POLR1C, TACC2, CLOCK, RFTN1, CHD9, MYL2, MTA3, UBAP1, STX1B, RBM12, HELZ, SYNPO2, NCAM2, ZNF536, UBE2D2, TRRAP, HDAC4, MPRIP, THRA, TRIM2, HDAC5, EXOSC10, IRGQ, BBS2, PPP1R2, RERE, ONECUT2, LRRTM2, TARDBP, FLII, TMEM179B, GSPT2, UBLCP1, TCAF1, FKBP4, RPL35A, HEATR5B, NKRF, DAPK1, CNOT6L, SCAMP1, FOXP1, OVCH1, UBR5, LZIC, HP1BP3, MTREX, DIP2B, SPICE1, ASIP, RUNX2, SMAD3, CTCF, NPHP4, UBE2O, ASCC2, TIMP3, UHRF1, HIP1, PTTG1IP, FUNDC1, GNAQ, COL2A1, TMEM260, POLR3A, HRH2, SLFN11, ZFP14, LIN54, ACTB, EDF1, SAMD8, MKX, ZNF134, CDK17, ADNP, TNK2, GGPS1, PRKG2, ATF7IP, GOPC, PNO1, PRRC2C, R3HCC1L, LARP6, PTHLH, GRAMD2B, CREBBP, COPS3, VASN, LIMS1, FAF2, HMGN4, GABBR1, PIK3C3, WARS2, CLCN6, VEGFA, ZDHHC13, ASH2L, MAP1B, OXR1, LIMCH1, STXBP1, CCDC107, RAP1GAP2, CUEDC2, NFE2L2, ITPK1, MED16, KIF1B, MRTFA, TENM3, DNAH7, HABP4, PMPCA, CRIM1, NCS1, ZBED1, ANTXR1, WDR48, YY1AP1, MAST3, BCAT1, ITPR2, MYOF, SEZ6L, UBR2, MTHFD1L, H2AC8, FEN1, NFIB, NEO1, MT-CYB, ADH5, RPL4, TUBGCP4, LRRC57, ZC3H7B, MKI67, CLIC1, TNPO1, KLHL18, INTS6, DYRK1B, CELF1, CLSTN1, KBTBD6, BPTF, NABP1, MT-ND4, SBNO1, POLR2C, GID4, SLC12A2, USP34, RNF41, ZMAT2, CAMTA1, CALY, SEPHS1, PTPRN2, SKI, DST, NAV2, TUBB4B, AAR2, ABCA1, PHF12, LPXN, TMF1, ATIC, TAF15, OSBPL6, TP53BP1, SLC24A3, PTPRQ, SON, COL12A1, PAPSS2, NRXN3, ZBTB11, ZBTB26, EFNA5, SCRN1, RAI1, RPL19, RC3H1, ATP6V0E2, USP47, SNX14, RDH11, ATF6B, INTS3, PSMD4, VIM, APLP2, NIPSNAP1, FAF1, IPO5, SYNE1, ZNF148, PDHB, CTTNBP2, SYNGAP1, CDH18, LRIF1, CACNG3, INSR, ZBTB35, FAM171A1, NRCAM, MAST4, CYC1, SLC17A7, CPSF4, KCNJ6, RGS17, MCF2L2, XPOT, KITLG, RANBP6, GALNT16, KIF1C, N4BP2L1, MOG, LINGO4, OTUD4, TPM3, DEDD, CRYM, DRP2, RBBP6, CEP78, INO80D, ATXN7L1, CNTN1, NDFIP1, CSMD2, ARSD, USP6NL, OSBPL1A, SLC17A5, EIF3A, EML4, COX10, SLC2A1, PRDM2, PHF21A, ARHGAP29, SHANK3, RAB11FIP1, ZNF654, ASXL2, RTCB, CNTROB, PDPK1, SLC30A9, UCHL5, BBS1, GCN1, TAOK1, ANKZF1, NCOA1, SP2, FOXJ3, BTBD10, REPS1, ANGPTL5, EIF2AK1, TAB2, SERTAD3, KIF5A, ENTPD1, DDX42, PELI1, CSTF3, SEZ6L2, CNKSR2, ERMN, RAB2A, BAZ1B, CIT, LIN9, ZNFX1, KIAA0232, DLGAP4, LARP1, YTHDC1, MAPRE1, VWF, HDGFL3, VDAC3, PTBP3, SEMA7A, PARK7, RIN2, EXOC4, ASH1L, MORC3, XRCC5, GOLPH3L, KTN1, SYBU, CCT8, CACNA1B, PRPF39, DYRK2, MT-ND1, TAF8, IFT20, KRT10, PBRM1, GNAI2, FAM171B, GDI1, PRAC1, SMARCC2, POM121C, LRRC8D, ARFGEF1, CYFIP2, SENP6, CCSAP, NUP214, PSMB4, NAA15, STAG2, MRE11, TMEM38A, KDM6B, GLUL, HNRNPD, LRRC8A, STMN2, GAB1, PDK3, INPP5F, SNAPC3, SLBP, PLEKHM1, CNOT6, NUP88, ITSN1, WDR74, PUM1, POLA1, ARHGEF12, FAM217B, CAND1, SCN3B, LRRC20, PIAS3, UBE4B, RAD21, YEATS4, COPS5, COASY, RANBP2, NFYB, CDK8, PPT1, EIF3M, PPP3R1, RABGEF1, DDHD2, FBXO34, RRM2B, ITGA4, RPS6KA2, FH, GNL1, PEX2, TBL1XR1, TCF4, KCNK5, DOP1A, CPNE3, ITGA6, SESTD1, SLITRK2, EPDR1, FBN1, MRPS27, ZFY, ZNF92, CRY2, SETD3, HELB, PELO, KANSL1, SORCS1, MAP3K5, NELFB, C1orf21, C5orf15, PHRF1, ZBED4, SCAMP3, ZFP36L1, ACVR2A, PLOD2, ZFP36L2, ADGRB2, PSMD3, ZBTB44, COPB1, PHB1, OSTF1, SOX9, ATF7, SMC1A, NECTIN2, ZNF14, MAP9, DLG1, RGMB, KCTD6, MAOB, LZTS1, UBXN7, ZBTB46, DIP2C, LRRTM3, PPP1R10, CYP1B1, NBN, SHISA9, SEL1L3, NCEH1, STK35, PTPN9, TP53BP2, RAB11FIP4, H3C7, MRPS26, MXRA7, SUN1, CREBZF, JMJD6, TNFSF10, PREX1, NCAM1, GMDS, UBE2J1, SPEN, DNAJC11, PCDH1, ZNF292, RAD54L2, ADCYAP1R1, MYO10, SHANK1, YIPF6, AQR, IL17RB, SPRED1, PFDN5, NBAS, ATPAF1, LOXL2, WDR75, NSUN6, NUFIP2, KAT6A, TMEM245, ZNF3, ZBTB7B, HOMEZ, CERS2, AREL1, ADIPOR2, GPR15, MAGEE2, TRHDE, MARK3, LCOR, SGK1, MAPK8IP3, BAZ2A, SFT2D2, CLU, TUBB, APPBP2, SETD6, ROCK2, SFXN1, IL1RAPL1, ZCCHC2, RPS6KB2, ST8SIA3, CDV3, AMPH, SH3GL1, PATL1, ENTPD5, RPS23, RPS3A, GABRG3, SLC4A10, GRIK1, TAF4, PRPF40A, CD164, ATXN7L3B, KLHL13, RASSF5, C18orf32, CEP295, PALLD, CEMIP2, KCNK10, IKZF2, UBQLN2, CSMD1, DCTN4, FCGR2A, CGGBP1, KIFAP3, SCHIP1, AK3, ARHGAP35, ZNF217, TMEM123, COMMD9, FZD8, CPNE2, NACA, ITGB8, NUMA1, NDRG4, PARPBP, SCG2, HSPD1, TRIP12, UPF1, UBE4A, MRPL10, CTDSPL2, ANKFY1, SHOC2, KIAA0930, EFNA3, ZMYND11, PDZD4, STAT4, ORC4, UBALD2, CYTIP, SPTBN2, SIAH2, PTAR1, ATP5F1A, WDFY3, NMT2, MATK, MBNL1, SPIN1, UGCG, RAB22A, ZNF208, SDE2, SSH2, PHF20L1, TFAM, SCAPER, RUFY2, CHGB, RECQL, NCOA3, STAG1, SLC7A1, ZNF248, TMOD2, SLC38A2, PREPL, MGAT5, GABARAP, SLC20A1, SMYD2, RBBP9, TMEM9, DPP6, STRIP1, MRPL38, PHC3, DPY30, TRMT61B, RAPGEF5, PWWP2B, STAM2, ZNF451, VMP1, PLAA, PCBP1, TTLL5, LPIN1, PPP1R12A, GAB2, SLC5A3, PPP3CB, YPEL2, KBTBD8, ARHGAP21, MARCHF6, FSBP, REPS2, RILPL2, RHOBTB2, RALGAPA2, RNMT, ITGAE, SEMA6D, ZCCHC17, ATXN7L3, RPS6KA3, SCG3, SGSM3, WASF3, UTP18, RSPRY1, USP24, NOTCH2, NRBF2, PTPRD, IGF1, CRTC3, OSER1, LRBA, KLC4, LYN, FHL1, FAM78A, UBE2Z, PGK1, LIPM, THRAP3, TUBA4A, ILRUN, CCNT2, PLEC, RNF113A, GTF3C1, MRPL30, ADCY9, TMEM184C, EXOC6B, HECTD4, DNAJC30, HIVEP1, VDAC2, SCYL1, TTC21B, RBM27, RFK, ACAD8, USP46, THOC2, NEMF, NPTN, SSBP2, HYCC2, OBSCN, ATP2B3, DOT1L, AFF1, PPP6C, FLNA, PCLO, PAF1, CDC42SE1, CHD1, SNX4, ELOA, GPNMB, PRDM11, ELOVL2, CDH11, ZNF551
Column: 41416_2026_3521_MOESM2_ESM.xlsx-hsa-miR-29b-2-5p-Gen

Genes (852): PLCB4, G6PC2, RASA3, COQ2, SAMD4B, NREP, GTF2H1, PPM1A, SGK1, PLCXD2, RAVER2, UNC119B, KMT2D, EGLN1, OLFM2, TPX2, RAP1GDS1, SRPK1, SBNO1, FBXW11, ATAD2B, ZBTB41, PHF23, MED12, TMEFF2, NUDT3, TTC39A, MCM8, RCN2, ATXN7, HDGF, BRI3BP, TYMS, CPEB3, NCBP2, SNRNP200, SLC3A2, MLF2, MYBL1, TTF1, BCL2L11, TXNDC17, KPNA4, SALL1, CREB3L2, PHC3, RBM33, ZBTB7B, PPP2R1A, SLC16A6, SNRPB, GGCX, SPEN, CXCL13, B3GLCT, USP22, PSMA2, MLEC, PREP, MTOR, SOX5, ATP9A, POLQ, RPL37A, PPM1D, USP31, RPL7L1, HS3ST3B1, MYH11, LBR, RAB15, SELENOS, RGS9BP, RAC1, ICMT, IMPDH1, GDE1, KDELR2, MAPK8IP3, ATP2A2, CCDC92, SEC63, HIC1, ATP5F1A, SLC29A4, LIN28B, SYNCRIP, MAFB, CDK2AP1, NOS1AP, DLG1, PPIB, DNASE2B, GATAD2B, LATS2, PPP1CB, TOP2A, H4C9, YKT6, SERF1A, ATP5MC3, SGMS2, EIPR1, TCF4, CSDE1, EIF5A, BMP2, OGG1, TMEM41B, PTCH2, SIK1, RAPH1, PELO, RAP1B, CELSR2, CTSC, DENND2B, PIM1, TSPYL4, KLHL24, HNRNPC, PSMB8, SPTBN1, MED13L, CYRIA, TAB3, MAPK1, RAI14, RPA1, HOXA1, GATA6, KRT222, GATAD2A, IPMK, NDUFA2, ZNF121, CRYM, MGAT2, VAT1L, MYZAP, XIAP, KAT7, DDX42, NOL4L, GALC, UBA1, PPM1H, MTMR3, MDC1, TSPYL2, PIGK, PPID, ZDHHC18, RBM12, SLC26A2, KCNK10, MID1, HSPH1, PHF20L1, NRDC, ANKRD11, TET3, DNAJB5, PIMREG, SHOC2, USP12, RPL35, SKI, ORMDL1, GPRC5A, VDR, YME1L1, ORMDL2, PCM1, CAMK2D, EXO1, ATM, FMN2, VCPIP1, RPL31, GRAMD1C, TFPI, CAMTA1, XRCC6, MECP2, ENO1, TAOK1, TRIM71, PLPPR4, GAA, TBCB, TGFBR1, SORBS2, GXYLT1, CUL2, VPS25, PANK3, RAB38, CEP104, FLRT3, ST6GALNAC4, ATP6V1C1, TTC38, ZFYVE16, PRDM4, WDR48, CEBPB, HYCC2, RBM23, GTF2H2, CNOT6L, HSP90AA1, ATRNL1, REEP3, CNOT1, TMEM63A, HS2ST1, CNOT4, NOLC1, SLITRK2, ZNF554, STAM2, CIRBP, ZNF322, XPC, ZNG1A, USP51, RITA1, DDX46, KHDC4, SPCS1, CGAS, CNN3, LANCL1, ZNF84, AKT1, DUSP16, MAPK4, NUFIP2, DLD, MRPL2, DGCR8, KDM3B, NOX4, ARHGAP23, DRAM2, INO80, RASL10B, SUDS3, PI4KB, CTDSPL, HUWE1, PAK3, NPM3, ST3GAL2, FLT1, ZNF830, TLE3, HEMK2, GNB3, CHSY1, UBA2, TIPARP, HDGFL2, RPL18A, H2AC12, CEP70, DNAJC6, HTT, HECA, UQCR10, MYL2, CBX1, CPEB2, KAT8, AP1G2, CDC27, TUBGCP3, VLDLR, FAM91A1, LEPROT, THBS1, PRR7, GNAL, COPS7B, KBTBD8, CCSAP, PRPF40A, MAPK6, NKX3-1, SALL2, WNK1, ALG1, N4BP2, FZD7, KIF1C, MCM3, KPNA3, SS18, ZBTB38, BSDC1, CFAP20, MEPCE, UBAP2L, AP2B1, ERC2, SF3B1, ADAM10, MSMO1, CADPS2, SEL1L, DDB1, SLC35B3, STAG1, PTCH1, PIP4P1, ZNF106, ZC3H12C, XPR1, CANT1, PMAIP1, ADGRL2, MME, H4C3, ZNF451, TXNDC11, ACADVL, SFPQ, PPP1R12A, ARHGAP32, CLSTN3, ANXA2, TUBGCP4, MED13, EIF4EBP2, XPO1, FAM171B, ETV3, MAPK7, NFIB, TPT1, CDYL2, BTBD3, TOMM22, JPH1, PUM2, HNRNPL, PCMTD1, DOCK11, EPDR1, EZH1, CSE1L, SLC5A3, DIO1, PTK7, EIF1, TJP1, TDP1, CDH1, EIF3A, RBM22, RASAL2, IGF1R, KMT2C, GSK3B, CLCN5, UEVLD, ZNF419, GFM1, UBE2Z, SELENOT, STOML2, GSR, CD47, SLC4A10, CKB, ABHD4, APEH, APOL6, TF, E4F1, LRRC41, UNC50, MON1A, PNPLA2, SLC44A1, SRSF10, PTPMT1, RPL22L1, FTL, MRPL52, TOR1AIP2, LSM5, BAZ2A, HNRNPUL1, SECISBP2L, ORC5, SIAE, UGCG, KRT7, KHSRP, NR4A2, ZBTB20, SYNE2, EXOSC3, USP10, MT-ND6, BLTP2, FABP5, PTK2, ZNF367, GOLGA7, WHAMM, MEF2A, GABRA4, C18orf54, TMEM140, FRMD6, GANAB, GTF2H2C, DNAJA3, NTRK3, TRMT13, ROGDI, HOPX, XNDC1N, NFU1, CYP1A1, TMTC1, FURIN, CD4, FAT3, ANKRD28, HMGA2, GCOM1, METTL23, DCAF10, DNAJC5, DIAPH1, PYGO2, TPR, LMAN2, POGK, NRCAM, HOXA10, JADE1, PHLDA1, SETD3, AP1AR, TUBB, ATP6AP1, ABRAXAS2, MCL1, PSMD1, MON1B, ARID1A, AASS, GPNMB, FAM199X, TCF12, APLP2, MYPOP, CERS1, ALDH3A2, TBC1D22B, LAMB2, RTF1, FOSL2, KCTD10, CDK5, IFIT3, VEZF1, MAST1, KDM6B, MTCH2, CBFA2T2, ARHGEF1, FITM2, SEMA7A, ACTN4, CANX, FIG4, DPYSL2, ABCF2, HOXA3, PLAA, CAPN1, NDE1, TULP4, TNRC6B, PURB, CLOCK, FZD8, STK4, MCM5, CUL3, ATF4, LPGAT1, ARHGEF11, SORL1, ABCD4, ATPAF1, HSPA5, GADD45GIP1, DUSP8, ENAH, PSMD4, EXTL3, S100A14, CRYBG1, TXNDC12, DYNLRB2, NEDD4, ZBTB34, RALGPS1, KPNB1, DHX16, SMPDL3B, NEURL1, PARD3, OGT, MRPS33, PRRC2C, PPP4R3B, MT-ND3, SLC2A12, GSK3A, TAF15, ANKRD10, INPP4B, ITGB4, MEF2D, CCNE1, SLC2A13, ARL6IP1, LENG8, RSBN1L, PTPN9, ZBTB7A, BMPR2, R3HDM2, VPS11, RCN1, MYBL2, SERF1B, RPS26, SH3RF1, RNF187, FST, STXBP4, MRE11, P2RY11, TRIM3, ESYT1, GPHN, NACC1, MPRIP, BRK1, PITX1, TRIB1, APEX1, HSP90AB1, TRUB1, RRN3, FTSJ3, UBQLN1, RPS6, TMEM209, CCDC171, RAD21, RAD51C, AMMECR1, PPP1R21, ATXN7L3, MRPS23, LRRC8B, RB1, ADGRA3, MT-CO2, PCNX3, HNRNPUL2, SMC4, RABGAP1L, VPS45, TTK, CCAR2, TOMM70, NR1D2, ZNF512B, GALNT11, SSH1, GRHL1, DYSF, SGPP2, RUNDC3B, ZNF585B, CAPNS1, CCDC88A, MAGI2, ATP5F1E, TOMM5, E2F7, PIGW, TMEM132A, FRMD4A, MYCBP, DENND4C, DHCR24, AGO1, HIPK3, ERGIC1, MAN1A2, SLC39A6, ARMC8, RNF144B, EIF3B, MBD5, COMMD10, SPTY2D1, MYCBP2, CDK16, PLAGL2, BRD7, PMPCB, ZNF526, OSBPL3, SSU72, SPIRE1, IP6K1, FASN, SLC35G1, FSD1, DYNC1I1, CCDC6, CSNK2A2, TTC17, DDX3X, HADHB, CXCL16, RRAGD, SEC24C, TEX30, ADAR, AEN, UHMK1, MAPT, PTPRK, PAFAH1B1, ZNF540, TTN, DDX39B, NAP1L1, ATP1A1, CNRIP1, RSL1D1, ATXN10, SEC13, DPP9, MYH9, MDM4, KBTBD2, GNE, PSMD14, DHX29, EEF2, ADGRL3, RPS15, DBN1, FN1, FUBP1, IPO9, ACO2, PODXL, ABL2, GDI1, VPS13C, CCDC47, PPT2, GPRIN3, RUFY2, HARBI1, NCOA3, PYGO1, ZNF568, DYRK1A, PUM1, LOXL2, CDC25B, FKBP5, SYNJ2BP, PRICKLE1, PPP3CA, KIF1A, CDK6, RAMP1, USP47, MBNL1, SLC25A6, AGO2, GIPR, GOLGA3, MRPL15, GMPS, KCND3, DGCR2, SLC61A1, JKAMP, HNRNPU, BPGM, NMT1, RPL36A, RABL3, GK5, TNKS, CDK2, AEBP2, GTF2I, HMGB3, ANKFY1, THAP5, PARM1, SMAD7, ARLN, CMIP, GRK2, VTA1, UTP4, RCN3, PC, MDH1, MAP9, GLUD1, IREB2, CC2D1B, RIMS1, HECTD1, RPTOR, DNAJB4, NFE2L1, CD99L2, TAF13, SAP18, CPEB4, MARK2, TENT4A, LRIG3, NDUFA13, POLR2B, ANKRD50, SDC1, TBL1X, RIOX2, MYO9A, AGPAT1, PLSCR1, PHF3, CALM2, CTC1, MIER3, FOXRED2, PGAP1, RARS1, ALAS1, VRK3, TUBG1, CCND2, PCYT1A, ABT1, STT3B, EFR3B, ZBTB4, TMEM135, ENTPD6, HS3ST2, EDC3, ATP2B1, RSRC1, SNX9, COA5, ITM2B, GABRB1, TMED2, ZEB2, ADCY1, MTA2, STRN3, FZD5, SLC50A1, UQCC1, ACLY, TRIB2, ACAA2, THSD7A, SGSM1, ADGRG6, PEG10, ESR1, CDKN2AIP, ADIPOR1, ZMYM2, TPPP3, RBM12B, BIRC6, SERPINE1, PLEKHF2, EBNA1BP2, CCND3, VCP, SMARCA5, ILF3, CCN1, PLXNA2, ADO, CLDN11, CIPC, ADCY9, USP32, DDX18, UBB, FMR1, COL4A1, DDHD1, ELAVL3, MAP4K4, NUDT1, CCND1, PHLDB2, UPF1, NDUFA12, SLC20A1, DPP8, CLDN7, LNPEP, CYP4F2, WDR74, CMTM4, SESN1, SCN8A, STEAP4, YLPM1, ANKAR, ACTC1, FGFR3, POU2F1, ABCA1, ZNF263, CDC50A, SPRING1, PRKACB, AFTPH, HERPUD1, HECTD2
Column: 41416_2026_3521_MOESM2_ESM.xlsx-hsa-miR-99a-5p-Gen

Paper: PMC13675211 (part 2 of 4)
